Source: Rummagene, which extracts columns of genes from supplementary tables. Genes are given as human symbols even where the study used another organism, and not in the table's order.

Genes (12): MT-ATP6, MT-ATP8, MT-CO1, MT-CO2, MT-CO3, MT-ND1, MT-ND2, MT-ND3, MT-ND4, MT-ND4L, MT-ND5, MT-ND6
Column: 12864_2015_1566_MOESM10_ESM.docx-0-Additional_file_10_Genetic_distance_used_selected_best-fitting_HKY85_model_for_whole_mitochondrial_genomes_and_different_components; 12864_2015_1566_MOESM4_ESM.docx-0-Additional_file_4_Kimura_2-parameter_distance_measures_for_whole_mitochondrial_genomes_and_different_components

Genes (10): ATP5PF, F10, F11, F12, F2, F3, F5, F7, F8, F9
Column: 12864_2015_1566_MOESM2_ESM.docx-0-Additional_file_2_Mitochondrial_DNA_regions_and_their_primers_used_in_the_present_study

Paper: PMC4455531
